Paper: PMC12678189
Source: Rummagene, which extracts columns of genes from supplementary tables. Genes are given as human symbols even where the study used another organism, and not in the table's order.

Column: 44323_2025_60_MOESM3_ESM.xlsx-Altai-snpEff_Gene; 44323_2025_60_MOESM3_ESM.xlsx-Altai-snpEff_Gene_ID
Genes (144): ABCC4, ABHD18, ADAMTS18, ADAMTSL3, ADGRG5, ADRA1D, ALPK3, AMIGO2, AMPH, ANKRD26, APAF1, ARSJ, ASB13, ATF3, ATP1B1, AUH, B4GALNT4, BCL2A1, C14orf132, CCDC141, CCR9, CD22, CEACAM1, CHST11, CHST15, CNTNAP4, COL10A1, CPNE2, CPXM2, CRTAM, CSF3R, DAPK1, DDX50, DHRS7C, DNAAF10, DNAI7, DOK6, ECHDC2, ECM2, ECPAS, EEIG1, ESRRB, FLT1, FYB2, GAD1, GALNT18, GAS7, GLP1R, GLT1D1, GPC6, GPR141, GRB10, GRIN3A, HKDC1, HRAS, HSD11B1, IKBIP, ITGA6, ITPK1, ITPKB, JAKMIP3, KCNH1, KCNH7, KCNMB4, KCNQ1, KIF16B, KRT74, LHPP, LRFN2, LRRC56, MACROD2, MANSC4, MAP3K20, MATN2, MCMBP, MECOM, MEI4, MFSD8, MIER3, MMP7, MRPS35, MTHFS, NALF1, NCOA5, NELL1, NELL2, NINJ1, NMUR2, NOL8, NT5DC1, NXN, OSBPL10, PACSIN1, PALM2AKAP2, PASK, PBX1, PCDH9, PCYOX1L, PDE6A, PDK1, PIGN, PLXDC2, PPARGC1B, PPP1R7, PPP3R2, PRDM16, PSTPIP2, PTCH1, PTDSS2, RAPGEF4, RBM19, RFX7, ROR2, RPH3AL, RTN4IP1, SEC23IP, SEMA4D, SGCZ, SH3TC2, SLC28A1, SLC4A10, SLCO3A1, SMIM35, SPTLC2, SRGN, SRRM4, SUPV3L1, SUSD1, TBC1D1, TCF25, TLR1, TLR6, TMEM123, TMEM209, TMEM63C, TP53I11, TSPAN11, TSPAN18, WSB2, WWOX, ZCCHC2, ZNF483, ZNF766, ZYG11B

Column: 44323_2025_60_MOESM3_ESM.xlsx-Chagyrskaya-snpEff_Gene; 44323_2025_60_MOESM3_ESM.xlsx-Chagyrskaya-snpEff_Gene_ID
Genes (153): ABCC4, ABHD18, ADAMTS18, ADAMTSL3, ADAP1, ADGRG5, ADRA1D, ALPK3, AMIGO2, AMN1, AMPH, ANKRD26, APAF1, ARHGEF16, ARSJ, ATF3, AUH, B4GALNT4, C14orf132, CCDC141, CCR9, CD22, CEACAM1, CHST11, CHST15, CNTN4, CNTNAP4, COL10A1, CPNE2, CPXM2, CRTAM, CSF3R, CTBP2, DAPK1, DDX50, DDX60, DHRS7C, DNAAF10, DNAI7, DOK6, ECHDC2, ECM2, ECPAS, EEIG1, ESRRB, GAD1, GALNT18, GAS7, GLP1R, GLT1D1, GPC6, GPR141, GRB10, GRIN3A, HKDC1, HRAS, HSD11B1, IARS1, IKBIP, ITGA6, ITPK1, ITPKB, KCNH1, KCNH7, KCNMB4, KCNQ1, KIF16B, KRT74, LRFN2, MACROD2, MANSC4, MAP3K20, MATN2, MCMBP, MECOM, MEI4, MFSD8, MMP7, MRPS35, MTHFS, NALF1, NCOA5, NELL1, NELL2, NINJ1, NMUR2, NOL8, NRIP1, NT5DC1, NXN, OAS1, OSBPL10, PACSIN1, PALM2AKAP2, PASK, PBX1, PCDH9, PCYOX1L, PDE6A, PDK1, PIGN, PLXDC2, PPARGC1B, PPP1R7, PPP3R2, PRDM16, PSTPIP2, PTCH1, PTDSS2, RAPGEF4, RBM19, RFC5, RFX7, RGS7, RPH3AL, RTN4IP1, SALL2, SCP2, SEC11A, SEC23IP, SEMA4D, SGCZ, SH3TC2, SLC28A1, SLC4A10, SLCO3A1, SMIM12, SMIM35, SPTLC2, SRGN, SRRM4, STOX1, SUPV3L1, SUSD1, SYDE2, TBC1D1, TCF25, TCL1B, TLR1, TLR6, TMEM209, TMEM235, TMEM63C, TP53I11, TSPAN11, TSPAN18, VPS26A, WSB2, WWOX, ZCCHC2, ZNF483, ZNF592, ZYG11B

Column: 44323_2025_60_MOESM3_ESM.xlsx-Vindija-snpEff_Gene; 44323_2025_60_MOESM3_ESM.xlsx-Vindija-snpEff_Gene_ID
Genes (158): ABCC4, ABHD18, ADAMTS18, ADAMTSL3, ADAP1, ADGRG5, ADRA1D, ALPK3, AMIGO2, AMN1, AMPH, ANKRD26, APAF1, ARHGEF16, ARSJ, ATF3, ATP1B1, B4GALNT4, BCL2A1, BSG, CCDC141, CCR9, CD22, CEACAM1, CHST11, CHST15, CNTN4, CNTNAP4, COL10A1, CPNE2, CPXM2, CRTAM, CSF3R, CTBP2, DAPK1, DDX50, DNAAF10, DNAI7, DOK6, ECHDC2, ECM2, ECPAS, EEIG1, ESRRB, FLT1, FOS, FYB2, GAD1, GALNT18, GAS7, GLP1R, GLT1D1, GPC6, GPR141, GRB10, GRIN3A, HKDC1, HRAS, HSD11B1, IARS1, IKBIP, ITGA6, ITPK1, ITPKB, JAKMIP3, KCNH1, KCNH7, KCNMB4, KCNQ1, KIF16B, KLHL30, KRT74, LHPP, LRFN2, LRRC56, MACROD2, MANSC4, MATN2, MCMBP, MECOM, MEI4, MFSD8, MIER3, MMP7, MRPS35, MTHFS, NALF1, NCOA5, NELL1, NELL2, NINJ1, NMUR2, NOL8, NRIP1, NT5DC1, OAS1, OSBPL10, PACSIN1, PALM2AKAP2, PASK, PBX1, PCDH9, PCYOX1L, PDE6A, PDK1, PIGN, PLXDC2, PPARGC1B, PPP1R7, PPP3R2, PRDM16, PSTPIP2, PTCH1, PTDSS2, RAPGEF4, RBM19, RFC5, RFX7, RGS7, ROR2, RPH3AL, RTN4IP1, SALL2, SCP2, SEC23IP, SEMA4D, SGCZ, SH3TC2, SLC28A1, SLC4A10, SLCO3A1, SMIM12, SMIM35, SPTLC2, SRGN, SRRM4, STOX1, SUPV3L1, SUSD1, SYDE2, TBC1D1, TCF25, TLR1, TLR6, TMEM123, TMEM209, TMEM235, TMEM63C, TP53I11, TSPAN11, VPS26A, WSB2, WWOX, ZCCHC2, ZNF483, ZNF592, ZNF766, ZYG11B

Column: 44323_2025_60_MOESM3_ESM.xlsx-Denisova-snpEff_Gene; 44323_2025_60_MOESM3_ESM.xlsx-Denisova-snpEff_Gene_ID
Genes (31): ABCC4, AMIGO2, ARSJ, B4GALNT4, CEACAM1, CHST15, COL10A1, CRISPLD2, DNM1L, FYB2, GPC6, HRAS, JAK1, KCNQ1, MACROD2, MANSC4, MCMBP, MRPS35, NMUR2, NRIP1, NT5DC1, PACSIN1, PALM2AKAP2, PLXDC2, PPARGC1B, PSTPIP2, SEC23IP, TIAM2, TLR1, TLR6, TMEM235

Column: 44323_2025_60_MOESM4_ESM.xlsx-Table_S3_A_CoreHapData-Max_Allele_Gene_Overlap; 44323_2025_60_MOESM4_ESM.xlsx-Table_S3_B_EHH-Max_Allele_Gene_Overlap; 44323_2025_60_MOESM4_ESM.xlsx-Table_S3_C_FST-Max_Allele_Gene_Overlap; 44323_2025_60_MOESM4_ESM.xlsx-Table_S3_D_nSL-Max_Allele_Gene_Overlap; 44323_2025_60_MOESM4_ESM.xlsx-Table_S3_E_RAiSD-Max_Allele_Gene_Overlap; and 4 more
Genes (23): AMIGO2, CCR9, CHST11, DNAAF10, DNM1L, FOS, GAS7, GLP1R, GLT1D1, HKDC1, JAK1, KCNH7, MIER3, NALF1, PALM2AKAP2, PDE6A, PPARGC1B, ROR2, SMIM35, SUSD1, TIAM2, TLR1, TSPAN11

Column: 44323_2025_60_MOESM6_ESM.xlsx-TableS5_OpenGWAS-Gene_ID
Genes (71): ADAMTSL3, ALPK3, AMN1, ARHGEF16, ATP1B1, AUH, B4GALNT4, BCL2A1, CCR9, CPNE2, CTBP2, DDX50, DNAAF10, DNM1L, ECM2, ECPAS, EEIG1, FOS, GRB10, HKDC1, HRAS, IARS1, ITGA6, KCNMB4, KCNQ1, KIF16B, KLHL30, LRRC56, MACROD2, MANSC4, MCMBP, MECOM, MIER3, MRPS35, NELL2, NMUR2, NOL8, OAS1, PALM2AKAP2, PBX1, PDE6A, PDK1, PIGN, PLXDC2, PPARGC1B, PRDM16, PTDSS2, RBM19, RFC5, RFX7, SEC11A, SEC23IP, SEMA4D, SGCZ, SLC4A10, SRGN, STOX1, SUPV3L1, SUSD1, TCF25, TLR1, TLR6, TMEM123, TMEM209, TMEM235, VPS26A, WSB2, WWOX, ZCCHC2, ZNF483, ZNF592

Column: 44323_2025_60_MOESM7_ESM.xlsx-TableS6_SNPnexus_ensembl-Symbol; 44323_2025_60_MOESM7_ESM.xlsx-TableS6_SNPnexus_ensembl-Gene
Genes (176): ABCC4, ABHD18, ADAMTS18, ADAMTSL3, ADAP1, ADGRG5, ADRA1D, ALPK3, AMIGO2, AMPH, ANKRD26, ANKS1B, APAF1, ARHGEF16, ARSJ, ASB13, ATF3, ATP1B1, AUH, B4GALNT4, BCL2A1, BSG, C14orf132, CCDC141, CCR9, CD22, CEACAM1, CENPP, CHST11, CHST15, CMTM8, CNTN4, CNTNAP4, COL10A1, COX19, CPNE2, CPXM2, CRISPLD2, CRTAM, CSF3R, CTBP2, DAPK1, DDX50, DDX60, DHRS7C, DNAAF10, DNAI7, DNM1L, DOK6, ECHDC2, ECM2, ECPAS, EEIG1, EPDR1, ESRRB, FLT1, FOS, FYB2, GAD1, GALNT18, GAS7, GLP1R, GLT1D1, GPC6, GPR141, GRB10, GRIN3A, HKDC1, HRAS, HSD11B1, IKBIP, ITGA6, ITPK1, ITPKB, JAK1, JAKMIP3, KCNH1, KCNH7, KCNMB4, KCNQ1, KIAA1217, KIF16B, KIFBP, KLHL30, LHPP, LRFN2, LRRC56, LZTFL1, MACROD2, MANSC4, MAP3K20, MATN2, MCMBP, MECOM, MEI4, MFSD8, MMP7, MRPS35, MTHFS, NALF1, NCOA5, NELL1, NELL2, NINJ1, NMUR2, NOL8, NRIP1, NT5DC1, NXN, OAS1, OSBPL10, PACSIN1, PALM2AKAP2, PASK, PBX1, PCDH9, PCYOX1L, PDE6A, PDK1, PGAP4, PIGN, PLXDC2, PPARGC1B, PPIL2, PPP1R7, PRDM16, PSTPIP2, PTCH1, PTDSS2, RAPGEF4, RBM19, RFC5, RFX7, RGS7, ROR2, RPH3AL, RTN4IP1, SALL2, SCP2, SEC23IP, SEMA4D, SGCZ, SH3TC2, SLC16A12, SLC28A1, SLC4A10, SLCO3A1, SMIM12, SPTLC2, SRGN, SRRM4, ST20-MTHFS, STOX1, SUSD1, SYDE2, TBC1D1, TCF25, TCL1B, TIAM2, TLE3, TLR1, TLR6, TMEM209, TMEM235, TMEM63C, TP53I11, TSPAN11, TSPAN18, VPS26A, WSB2, WWOX, ZCCHC2, ZNF483, ZNF592, ZNF766, ZYG11B

Column: 44323_2025_60_MOESM8_ESM.xlsx-TableS7_GeneOntology-Gene_name
Genes (189): ABCC4, ABHD18, ADAMTS18, ADAMTSL3, ADAP1, ADGRG5, ADRA1D, AEBP1, ALPK3, AMIGO2, AMPH, ANKRD26, APAF1, ARHGEF16, ARSJ, ASB13, ATF3, ATP1B1, AUH, B4GALNT4, BARX1, BCL2A1, BSG, C14orf132, CCDC141, CCR9, CD22, CEACAM1, CHST11, CHST15, CNTN4, CNTNAP4, COL10A1, CPNE2, CPXM2, CRISPLD2, CRTAM, CSF3R, CTBP2, DAPK1, DDX50, DDX60, DHRS7C, DNAAF10, DNAI7, DNM1L, DOK6, ECHDC2, ECM2, ECPAS, EN1, ESRRB, EYS, FGF10, FLT1, FOS, FYB2, GAD1, GALNT18, GAS7, GLP1R, GLT1D1, GPC6, GPR141, GRB10, GRIN3A, HDAC4, HKDC1, HRAS, HSD11B1, HTR1B, IARS1, IKBIP, ITGA6, ITPK1, ITPKB, ITPR3, JAK1, JAKMIP3, KCNH1, KCNH7, KCNK5, KCNMB4, KCNQ1, KIF16B, KIFBP, KLHL30, KRT74, LHPP, LRFN2, LRRC56, MACROD2, MANSC4, MAP3K20, MARCO, MATN2, MCMBP, MECOM, MEI4, MFSD8, MIER3, MMP7, MRPS35, MTHFS, NALF1, NCOA5, NELL1, NELL2, NINJ1, NMUR2, NOL8, NRIP1, NT5DC1, NXN, OAS1, OR2K2, OSBPL10, PACSIN1, PALM2AKAP2, PASK, PBX1, PCDH9, PCYOX1L, PDE6A, PDK1, PIGN, PLXDC2, POLM, PPARGC1B, PPP1R7, PPP3R2, PRDM1, PRDM16, PSTPIP2, PTCH1, PTDSS2, RAPGEF4, RBM19, RFC5, RFX7, RGS7, ROR2, RPH3AL, RTN4IP1, SALL2, SAYSD1, SCP2, SEC11A, SEC23IP, SEMA4D, SGCZ, SH3TC2, SLC28A1, SLC4A10, SLC7A10, SLCO3A1, SMIM12, SPTLC2, SRGN, SRP9, SRRM4, STOX1, SUPV3L1, SUSD1, SYDE2, TBC1D1, TCERG1L, TCF25, TIAM2, TLE3, TLR1, TLR6, TMEM123, TMEM209, TMEM235, TMEM63C, TMTC1, TP53I11, TSPAN11, TSPAN18, VIPAS39, VPS26A, WSB2, WWOX, ZCCHC2, ZNF483, ZNF592, ZNF766, ZYG11B

Column: 44323_2025_60_MOESM8_ESM.xlsx-TableS7_GeneOntology-Gene_stable_ID
Genes (188): ABCC4, ABHD18, ADAMTS18, ADAMTSL3, ADAP1, ADGRG5, ADRA1D, AEBP1, ALPK3, AMIGO2, AMPH, ANKRD26, APAF1, ARHGEF16, ARSJ, ASB13, ATF3, ATP1B1, AUH, B4GALNT4, BARX1, BCL2A1, BSG, C14orf132, CCDC141, CCR9, CD22, CEACAM1, CHST11, CHST15, CNTN4, CNTNAP4, COL10A1, CPNE2, CPXM2, CRISPLD2, CRTAM, CSF3R, CTBP2, DAPK1, DDX50, DDX60, DHRS7C, DNAAF10, DNAI7, DNM1L, DOK6, ECHDC2, ECM2, ECPAS, EN1, ESRRB, EYS, FGF10, FLT1, FOS, FYB2, GAD1, GALNT18, GAS7, GLP1R, GLT1D1, GPC6, GPR141, GRB10, GRIN3A, HDAC4, HKDC1, HRAS, HSD11B1, HTR1B, IARS1, IKBIP, ITGA6, ITPK1, ITPKB, ITPR3, JAK1, JAKMIP3, KCNH1, KCNH7, KCNK5, KCNMB4, KCNQ1, KIF16B, KIFBP, KLHL30, KRT74, LHPP, LRFN2, LRRC56, MACROD2, MANSC4, MAP3K20, MARCO, MATN2, MCMBP, MECOM, MEI4, MFSD8, MIER3, MMP7, MRPS35, MTHFS, NALF1, NCOA5, NELL1, NELL2, NINJ1, NMUR2, NOL8, NRIP1, NT5DC1, NXN, OAS1, OR2K2, OSBPL10, PACSIN1, PALM2AKAP2, PASK, PBX1, PCDH9, PCYOX1L, PDE6A, PDK1, PIGN, PLXDC2, POLM, PPARGC1B, PPP1R7, PPP3R2, PRDM1, PRDM16, PSTPIP2, PTCH1, PTDSS2, RAPGEF4, RBM19, RFC5, RFX7, RGS7, ROR2, RPH3AL, RTN4IP1, SALL2, SAYSD1, SCP2, SEC11A, SEC23IP, SEMA4D, SGCZ, SH3TC2, SLC28A1, SLC4A10, SLC7A10, SLCO3A1, SMIM12, SPTLC2, SRGN, SRP9, SRRM4, STOX1, SUPV3L1, SUSD1, SYDE2, TBC1D1, TCERG1L, TCF25, TIAM2, TLE3, TLR1, TLR6, TMEM123, TMEM209, TMEM235, TMEM63C, TMTC1, TP53I11, TSPAN11, TSPAN18, VPS26A, WSB2, WWOX, ZCCHC2, ZNF483, ZNF592, ZNF766, ZYG11B

Column: 44323_2025_60_MOESM9_ESM.xlsx-TableS8_FUMA_AllGenes-gene; 44323_2025_60_MOESM9_ESM.xlsx-TableS8_FUMA_AllGenes-symbol
Genes (225): ACSF3, ACTRT3, ADAMTSL3, AEBP1, AFMID, ALPK3, ANO9, ARHGEF16, ASB1, ATOH7, ATOX1, ATP1B1, B4GALNT4, BAK1, BAZ2B, BICD2, BIRC5, BLVRA, BTBD1, C11orf21, CCAR1, CCR1, CCR2, CCR3, CCR5, CCR9, CCRL2, CD151, CD302, CDK10, CEBPA, CENPP, CHMP1A, CKS2, CNOT2, COA1, CPA5, CPNE2, CPNE7, CRACR2B, CTBP2, CUTA, CX3CL1, CXCR6, DAPL1, DAXX, DBNDD1, DBNL, DDC, DDX50, DEAF1, DEF8, DENND5B, DLX1, DNA2, DNAJC12, DPEP1, DRC4, DRD4, ECM2, ECPAS, EIF2B2, ENAH, EPHX1, FAM114A1, FANCA, FAT2, FGF10, FIGNL1, FOS, FYCO1, G3BP1, GADD45G, GATA3, GCK, GLRA1, GOLGA6L4, GRB10, H3-3A, HDGFL3, HERC4, HES6, HK1, HKDC1, HNRNPH3, HRAS, IARS1, IFIH1, IFITM1, IFITM2, IFITM3, IFT54, IKZF1, IL6ST, INPP5F, IP6K3, IPPK, IRF7, ITGA6, ITPR3, KCNMB4, KIF16B, KIFBP, KLHDC10, KLHL30, KLHL42, KLHL5, LCN2, LEMD2, LHPP, LMNTD2, LPAR1, LRRC56, LZTFL1, MANSC4, MAP3K1, MAP3K20, MARCO, MC1R, MCMBP, MEGF6, METAP1D, MLH3, MRPS35, MYL7, MYRFL, NCK2, NELL2, NFIL3, NMB, NME7, NMUR2, NOL8, PBLD, PCYOX1L, PDK1, PFDN6, PHF1, PHRF1, PIGN, PKP3, PLLP, PNPLA2, POLD2, POLM, PTCH1, PTDSS2, PTGR1, PYCR2, RAB3IP, RASSF7, RBM19, RELCH, RESF1, RFC5, RFX7, RING1, RNASEH1, RNH1, RPL13, RPS18, RSPRY1, RUFY2, SACM1L, SEC11A, SEC23IP, SECISBP2, SEMA4D, SETD9, SIGIRR, SLC25A16, SLC4A10, SLC6A20, SPARC, SPATA2L, SPATA33, SPDEF, SPG7, SPIRE2, SRGN, SRP9, STEAP3, STK17A, STOX1, SUPV3L1, SUSD1, SUSD3, SVEP1, SYNGR2, TANC1, TANK, TCF25, TEX9, TLR1, TLR10, TLR6, TM6SF1, TMC6, TMC8, TMED10, TMEM123, TMEM156, TMEM235, TMEM80, TNFRSF11A, TUBB3, UBE2D4, UQCC2, URGCP, VPS26A, VPS9D1, VSIG10, WDR73, WHAMM, WSB2, WWOX, YEATS4, ZBTB22, ZCCHC2, ZNF276, ZNF483, ZNF592, ZPBP, ZRANB1, ZSCAN2

Column: 44323_2025_60_MOESM10_ESM.xlsx-TableS9_FUMA_CoreHaplotypes-gene; 44323_2025_60_MOESM10_ESM.xlsx-TableS9_FUMA_CoreHaplotypes-symbol
Genes (39): ASB1, CCR1, CCR2, CCR3, CCR5, CCR9, CCRL2, CXCR6, EIF2B2, FAM114A1, FOS, FYCO1, G3BP1, GLRA1, HES6, HK1, HKDC1, IFT54, IL6ST, KLHL30, KLHL5, LZTFL1, MAP3K1, MLH3, NMUR2, PCYOX1L, SACM1L, SETD9, SLC6A20, SRGN, STOX1, SUPV3L1, SUSD1, TLR1, TLR10, TLR6, TMED10, TMEM156, VPS26A
